Gene lists read by software from the paper's tables and supplementary files (Rummagene). Names were converted to human gene symbols, whatever the organism studied; row order is not kept.

Genes (7): CFAP36 NDUFA5 MT-CYB SDHD MT-ND2 MT-CO1 UQCRC2
Column: v1.xml-Table_2-Unnamed_0

Paper: PMC4744494
